Paper: PMC8238284
Gene lists read by software from the paper's tables and supplementary files (Rummagene). Names were converted to human gene symbols, whatever the organism studied; row order is not kept.

Column: medi-100-e26499.nxml--TFs
Caption: be regulated by 11 TFs, IFI6 was regulated by 6TFs, IFI44L was regulated by **2**  Transcription factor analysis of key differentially expressed genesIRF1HDGFMTA2NR2C2ZNF644WRNIP1SMARCE1GTF2F1ZNF12TRIM28EED
Genes (11): EED, GTF2F1, HDGF, IRF1, MTA2, NR2C2, SMARCE1, TRIM28, WRNIP1, ZNF12, ZNF644
